Source: Rummagene, which extracts columns of genes from supplementary tables. Genes are given as human symbols even where the study used another organism, and not in the table's order.

Genes (10): XPO1 PTPN11 NOTCH1 CHD2 BRAF KLHL6 SF3B1 NFKBIA ATM NFKB2
Column: 41375_2019_507_MOESM1_ESM.doc-0-eOther_Recurrent_mutations
Caption: isolated, cryopreserved and stored within the Hematopathology collection registered at the Biobank (Hospital Clinic-IDIBAPS; R**1**)  Online Supplementary Methods and Material

Paper: PMC8075947
